Paper: PMC5651161
Source: Rummagene, which extracts columns of genes from supplementary tables. Genes are given as human symbols even where the study used another organism, and not in the table's order.

Column: IJG2017-4858173.nxml--Gene
Caption: or RUNX1. In all cases, they have (at least) twice more targets than regulators. **Table 2**  The bottom 10 lowest RI values of TFs in the FANTOM network. The last column shows the average gene expression as given by the number of transcript counts (copy number) at t = 0, for each geneRUNX1ARID5BTFAP4POU6F1ZIC2GTF2A1POU3F1SMAD6ADNP
Genes (9): SMAD6 GTF2A1 ARID5B RUNX1 POU6F1 ADNP POU3F1 TFAP4 ZIC2
